Paper: PMC4912109
Gene lists read by software from the paper's tables and supplementary files (Rummagene). Names were converted to human gene symbols, whatever the organism studied; row order is not kept.

Column: pone.0156981.s001.docx-0-Gene
Caption: The number of remaining SNVs and InDels were 13 and 2 (**S1 Table**)  The list of 13 SNVs and 2 Indels corresponding to Fig 2A.(DOCX)  Click here for additional data file
Genes (15): CDH15, COL12A1, KIR2DL1, KIR3DL1, NLRP12, PDS5B, PERM1, PHKA1, RPTN, TAAR5, TAS2R30, TCHH, UGT1A7, ZNF717, ZZEF1
